Paper: PMC12501097 (part 1 of 5)
Gene lists read by software from the paper's tables and supplementary files (Rummagene). Names were converted to human gene symbols, whatever the organism studied; row order is not kept.

Column: 41540_2025_586_MOESM2_ESM.xlsx-TAKi-geneID
Genes (1367): TCP11L2, AKNA, CLDN2, CCNB3, CASQ1, CLDN11, RRBP1, SYNE4, RASIP1, FAM167A, FA2H, HSPA8, GGT6, BCO1, KLHL3, ADCY6, SH2D2A, TUBA1A, SEMA3F, DHRS3, SHFL, LOXL2, EYA4, LIPG, RCN3, ZFP36, RNF175, GPR119, C1QTNF1, ERG28, EYS, CDA, DES, SULT1A2, GRPEL2, SHMT2, BTNL3, GDA, DHX58, SMIM22, PRKCG, NTM, HS1BP3, BCAS1, NTN5, PLA2G2A, PNPLA1, AK8, EFNA4, SNX14, KRT14, DQX1, ARHGAP29, LMF1, MYH13, OGDHL, LYZ, DDIT4, ACSM3, PSG9, SLC7A8, C3, LRATD2, HERC6, ERRFI1, RRP12, ATP8A2, GET1-SH3BGR, CEBPD, EBF4, MCTP1, IDUA, SEPSECS, DCP1A, MAP2, C9orf50, SBSPON, NHS, SYNGR1, KCNG1, PSAT1, CAV1, PTGER1, GGTLC3, NPC2, VGLL1, KRT13, ADM2, FANCB, MUC20, ANGPT2, OLFM2, ALDOC, FSCN2, PSMB8, VWA5A, TSC22D2, CXCL1, SERPINA3, GSG1, PLAAT4, PDE6A, RASGRP3, ARNT2, GLDC, H3C10, PSPH, BANF2, LCN12, MDFI, DLG2, IHH, LTBP2, RYR3, CAPN9, SLC2A1, DNAH17, PDE3A, PAGE4, PREX2, LDHD, VSIG2, SPRR2F, KIF12, TNFAIP8, MYBPC3, TMEM200A, SHANK1, PRR15L, EHF, CSPG4, APOH, CYTIP, MSMB, ARHGEF17, CCDC141, PIBF1, NIPSNAP1, MATN2, LSS, CREB5, FBN1, GJB1, GADD45B, VWA7, H2AC17, IL17RE, AFP, ZSCAN31, DMRTA1, ATP13A5, CCDC146, TSPOAP1, B2M, H2AC11, SPDYE5, LAMB2, FOXA1, KRT80, ASB1, APOC3, ETV1, MYC, LRGUK, CCDC80, MRGPRX1, FOLR3, BHLHE40, ATP6V1B1, ATF3, LRP2, CAPN5, CNTN5, KCNN1, SHC3, MYOCD, LIN52, LRRC3, LIME1, FOS, CACFD1, PRSS2, SLC67A1, SACK1E, IGF1, SUSD2, NEB, MARCHF10, GRIP2, SLCO2B1, SPRR2A, SRGAP2C, SH2B3, TLR6, SHISAL2A, G3BP2, FGF23, CLRN3, PSG3, SSTR5, GDF3, NKD1, KLF13, PDYN, ZFR, S100P, SMOX, NOCT, EGR3, HIVEP2, UPB1, SELENBP1, HMGCS1, ZC3H12B, LURAP1L, FOSL1, SERPINB8, SPSB1, VSNL1, HACD4, HEG1, CPEB4, SPATA17, TREH, SLC26A8, NRP2, ZBTB21, BIRC7, CST4, ROM1, MAFF, MAGED2, KRT15, PRSS35, ANO8, C8orf34, CIB4, IER2, GPT, BST1, NDST4, ISX, RAET1E, TSSK6, TULP2, SHC2, SKAP1, ACKR2, LRRC26, EPHB2, ITGA5, JAML, TRPM6, ST3GAL6, SPTB, ATXN1, TINAGL1, POU5F2, OR2T12, RYR2, CCN1, RAP1GAP2, GLI1, ABCA13, KRT17, PTN, TMEM97, SLC25A40, GSDMB, EFNA5, ZG16, OTOG, LRAT, PLA2G3, MYH7B, TPK1, TRPM4, IL11RA, CNTNAP3B, FXYD3, SOX2, CDKN1C, ZC3HAV1, GTPBP2, PER1, SCUBE2, CAP2, SPRY4, CCDC180, CARS1, FABP5, GNGT1, ZC3H6, KLHL5, CTSH, IFIH1, ZNF608, ITLN1, TENT5C, RHBDD1, SMTNL1, MED31, TM7SF2, RGS16, SELENOP, KLHDC7A, EPHA2, JMY, CLDN16, MASP2, VSTM4, MTSS1, DPYSL3, HIC1, ACAP3, CCL26, AQP3, PIK3C2G, CD84, KLRD1, POU2F3, IFNE, RBMS2, LHPP, MICA, HAX1, DCST2, APCDD1L, ADAMTS6, SACK1A, CXCR2, SNN, NTMT2, MYL11, OR51B5, CAB39L, ELMOD2, PLXNA4, OLFML1, ZXDB, TRIM67, STEAP1, MOGAT2, TTC6, SMPX, NIM1K, P2RX2, PYGL, ALPP, LGALS3BP, IFITM2, FAM184B, PRKCE, APOBEC2, KCNC3, MGAT3, PIGZ, POMT1, DMXL2, CCDC50, PHLDA1, ADAMTS9, GTF3C3, PARP10, ENPP7, MAPK12, VWF, LNX1, ADAMTS7, FRAS1, ITLN2, LOXL1, SLC31A2, ZNF511-PRAP1, MALL, AHR, RAPGEF4, PAWR, RABEPK, MYL5, VRTN, RIMBP3B, ACSS2, TMEM163, CXCL8, PLEKHS1, FRMD5, PPM1H, CCNE2, DPPA4, HSPA13, CTU2, MRLN, PGGHG, CDH15, ARHGAP24, RSPH1, FSIP1, ADGRG6, CDK3, AQP7, CNFN, OR3A2, ZCCHC24, CRIPTO, ACVR1C, CTTNBP2NL, PLA2R1, S100A2, SULT2A1, CLU, IDH2, IGDCC4, RAMP1, AFDN, NOX1, UNC5CL, GLIPR1, S100A10, SOX21, XPNPEP2, FMOD, MAP1LC3B, PDXP, CLDN1, EFEMP2, DCDC2B, RP9, PSG2, HCAR2, GPAT3, GADD45A, CEACAM1, DNAH14, IFI6, C10orf95, TBC1D4, C1orf216, SORBS2, YARS1, LMTK1, HSD17B14, NRL, HCST, TRIM45, APOL1, ZNF862, SHBG, TNFRSF12A, GPR137C, MYH1, BICD1, FGFBP1, SH3BGRL, PLB1, ATAD3C, PSG1, CASP1, ZNF577, NBPF20, PDGFRL, MYRFL, SEMA3C, CHAC1, TNS4, ETV5, ELOVL7, EGR1, BCAM, HRC, ZNF697, RHOBTB1, ACAT2, PMAIP1, FLOT2, AKAP4, CCN5, LYL1, FAM241A, PCYT1B, SIPA1L2, BCAT1, TAMALIN, GPHA2, GSK3B, NLRP12, KLF2, DRC2, KLK8, CEL, TNFRSF21, CARMIL2, SPRN, NR5A1, HCAR3, KIF25, DDX25, TMEM50B, ZNF471, PRG4, UBR2, TFF3, IQCM, TUBE1, DNAAF1, ZNF582, DKK1, POLR3G, KATNA1, PI3, MTHFD1L, SLC7A11, DIO1, SYTL3, CRELD2, TRIB3, KLF3, RAB40A, SKIL, COL27A1, RASA4B, ODAM, TMEM37, NNMT, SEC31B, HOPX, LETM2, DUOXA1, USP44, TRAPPC6A, CX3CL1, SSC4D, PIM1, PSG8, SPRR2D, TUBAL3, PRRT2, RCAN1, H1-0, NMUR2, C1QTNF6, MYOM1, GARIN1A, CRYAB, DMGDH, NPC1L1, ECT2L, SEMA4G, PDZD2, SRGAP2B, ANKRD18A, DNAH1, AKR1C3, HTRA3, ABCG2, CARNS1, KANK3, TMEM156, CD300LF, MBOAT4, MAP4K1, RAET1L, IFFO2, ALDH1A2, FLG2, ZNHIT6, TMEM268, RBP2, LATS1, HSD11B1, KLF6, COL24A1, DIPK2A, KCNIP4, CLIC5, FGB, EFR3B, PSG5, IRF8, TGFBI, GFPT2, P2RY2, GAL3ST2, CLIP4, SCARF2, TCF23, ATP1B1, ALKBH8, GCNT4, LIPA, STAMBPL1, PER2, DISP2, HERC5, GARNL3, H3C12, MYH4, BEST1, TBX15, KRT75, SLC16A8, TXK, MYEF2, TAPBP, GNB4, TP73, XAF1, FOXP2, SLC25A29, SSTR1, CCK, MYH15, FCER1G, ATG16L2, SEMA6C, FAM229A, HMCN2, PKDCC, ODAD4, PTGES, JAKMIP2, S100A9, SLC6A15, SPX, GP1BA, APOA1, SPTLC3, ACAD11, IFI44, MICALL2, DSEL, CP, MOV10L1, TCEAL9, PRDM1, LOC128125814, LAT2, C1QTNF12, FZD4, PHYH, ATF7IP2, HPN, PHLDB2, ATP13A4, MRTFA, SLC19A3, SMCHD1, DOK7, PDIA4, PYROXD1, ERICH2, PRAP1, MARCO, TNNC1, OLFML3, PTPRH, SARDH, RASD1, EVL, CRIP1, SERPINB2, D2HGDH, APELA, SULT1A1, IDS, MDK, SLC7A1, CBX4, GPR135, RNASE1, GSTM2, FOSB, LCN15, ADRB1, MNMIP1, PVR, TIPARP, STPG3, DPEP1, FHL3, ZBED2, DENND2A, FGF1, EMP1, ALDH3B1, ETS1, CEACAM18, MMP20, C1QTNF3, OR52E4, RIPOR2, GSDME, TRPV1, CD47, GRIN1, H3C14, FPR3, PGS1, NBPF19, SPINK4, ADAM21, PRR36, SLFN5, JPT1, ZDHHC11, EPRS1, IDO1, H2BC11, TMT1A, P2RY6, CDKN2B, KCTD14, PUS10, CDH11, INTS6, CLCA2, KLHL22, AOC1, APOA2, NWD2, ALDH1A1, CFI, TTC13, MXD4, PRR19, BTNL8, CYP4B1, SLC1A4, PAPLN, CLIP3, VEGFA, KLF4, STC2, FPR1, UBALD2, IKBIP, MON1A, KLF9, LARS1, IGLON5, RIOK1, FGF5, DACT2, NPIPB8, TSPAN2, EHBP1L1, PCDH1, NHERF4, LYPD2, DNMT3L, EIF4EBP1, HRH1, SLC10A5, PROSER2, CRYGS, CALCOCO2, PHF20L1, IL1RN, SLC5A12, VXN, ZNF711, TEX101, SERTAD1, PRKG2, ATG9B, MAP1B, GJB4, ASNS, PLP1, CD83, CARD16, ACTN2, ALOX15, GNG7, ST3GAL4, GSTA4, ESR1, TMEM82, SYNGAP1, CLCN3, IFI27, MAN1C1, ESPN, CAPS, ACTR3C, ASB12, DACT1, CXCL9, COL13A1, CEBPG, APLP1, SLAMF7, IL23A, B3GALT4, CASR, NANOS1, TIAM1, RAB26, UPK3B, TRIM15, EPOR, APBB1IP, INHBE, ATP10D, HAL, CEBPB, AGPAT4, SDK1, LAMA5, ADGRB1, ACADVL, MXD1, FABP7, RHPN1, LRRC4B, SPRED1, GAS6, DUSP6, COLEC10, KCNJ13, PIWIL3, ICAM4, PKD1L1, PRODH, SORCS2, C6orf141, TCAF2, TBX5, ZNF671, APBB1, CALML4, TP53I11, LGI4, TES, SEMA5A, OAS2, RNF152, CANX, CEND1, H1-4, IFIT1, NFE2L2, FSBP, NUCB2, QRICH2, CFAP44, SQLE, REG1A, TNFSF10, ITPRIP, ALDH3A1, ETV4, TBC1D9, PAG1, ZFAND2A, ELL2, GGT1, ALPG, ERVW-1, BPHL, GJC1, SLC26A6, UPK2, ZRSR2, CD55, GPSM1, ACHE, TAS2R1, TNFSF14, SHH, FUT1, PLCB2, ASAP1, ZNF707, KRT6A, HK2, EGFR, KRT81, SMAD9, ABRACL, SLC2A9, PDLIM5, FOLR1, SLC26A9, DAAM2, YIPF7, LDLR, SYNE1, FAM24B, LONRF3, RGS6, C5AR2, RASSF4, AMACR, EZR, ZACN, GDPD3, KCNK7, KCNV1, GPRC5A, GDF7, UNC5B, AARS1, FOXL2NB, KBTBD3, IL20RB, NKAIN4, SLC12A3, HS3ST5, KIF21B, CPA2, KIFC2, BMPR2, DENND6B, MGAT4C, S100A4, MPP1, TLR4, ABCA2, CSTA, CNGA1, UPP1, NXF3, MEGF6, FRZB, CA3, UBASH3B, CA13, SPMIP11, CYP4X1, NPY4R, EDN1, MANF, AKAP12, TJP3, JCHAIN, SNED1, APOE, ZNF763, AMT, C1QL1, NBEAL2, MYH8, GLP2R, HGFAC, RPS6KA5, PAK3, LIPC, PAPSS2, GAA, GPR161, EDAR, DUOXA2, RGN, MYO9B, CPA4, RHOB, LAMA1, UBAP1L, ARC, TAGLN, ALPK2, CTH, CETP, NTRK3, CEACAM5, SLC1A3, NRXN3, XBP1, GOT1, FKBP7, GNG13, C14orf132, SRGAP3, FLOT1, MARS1, EDNRB, BTN3A2, FUT9, PALM2AKAP2, PLEKHB1, MOGAT3, SULT1A4, MTNR1A, SLC17A7, CYFIP2, SMIM24, CACNG6, FLNC, CALHM5, HBEGF, SYCP2, MICAL2, CGB7, DDIT3, SHB, SCML4, CSRNP1, KCNK5, ZNF738, SOWAHD, OR10K1, EGFLAM, XPOT, PDZK1IP1, CPNE4, TTN, MYL3, CYP2W1, CASTOR1, CDC42EP1, NFIL3, RGL4, IGFBPL1, ZNF48, WFDC8, NBPF10, AMELX, MMP1, PPFIA4, CHAD, RIMKLB, MFAP2, KCNQ1, PRPH, PSG7, SPP1, GAS7, ZDHHC14, SDCCAG8, KCNJ15, LRG1, RASGRP1, SPINK5, FN1, TUBA3D, FAM107A, LRRN4, WNK3, BTN3A3, ZBTB7C, HSPA9, ANKRD1, MAOA, CSMD2, ADPRM, IFNAR2, TAF1A, APOC1, PROM1, TIMM44, ENGASE, CLTB, FAM151A, TMEM178A, PNPLA7, CMPK2, HSD3B1, NECTIN3, UCP3, TMPRSS2, EXPH5, WARS1, PPP1R14D, MYEOV, NR2F1, OASL, TAPBPL, SLCO1B3, DUSP1, UBA7, ZBP1, COX6B2, ARL14, LYPD1, SPN, DEPTOR, ENOX1, CALML6, GSTA1, ARVCF, ANKRD36C, INSRR, MVP, NETO2, PGF, GPR83, UST, SYCE1, CYP4F8, CYP2E1, HNF1A, RNF223, DLX2, IL16, FRY, NYAP2, FAT3, PLAAT5, SARS1, PIK3R2, ARRDC4, ELFN2, ZDHHC1, P4HA3, SLC38A2, MEGF8, GNRH1, PSMB9, POLR3D, PRR9, JUN, USP54, ITGA2, RIMS3, NHLH1, FAM3B, BST2, PRSS23, SMTNL2, HOXB9, DMBT1, FCGRT, HOXB8, ZNF80, DEGS2, SERPINE1, TNFRSF9, NR1D1, ALOXE3, FGF21, KCNK12, MAPK8IP2, MVD, STK31, SERPIND1, PEX5L, ACP3, NUDT4, NHSL1, PLK3, PSG4, ANGPTL7, ANO7, GARS1, PKIB, GREB1, DDX21, FAM9B, IL18, SOWAHC, ARHGAP4, MX2, NEDD9, PRSS1, SLC14A2, HNRNPA1L2, KDELR3, PMEL, BMP8B, MTHFD2, FGFR3, APOL3, SPANXN3, FAT2, MLXIPL, PIWIL1, CLDN19, USP27X, CFAP61, FOXO3, LOC127933115, USH1C, KATNB1, NFASC, GOLGA8B, NEURL3, CPEB1, CXCL11, SULT1C4, UAP1L1, SH3TC2, KRT16, GIPR, CCDC174, ATF5, NCKAP5, ABCA10, FRMPD2, DUOX2, ABCB1, STRC, MID1, ALPI, HOXB7, PAQR6, RASL11B, SHANK2, KDM6B, GRIN2C, TSPO2, EMP3, NEK1, PSG6, RNF41, MGST3, CYP26B1, ASB4, KCND3, CFB, GPRIN2, CYP4F12, LAG3, ARHGAP27, SNAI1, GPAT2, SLC7A9, PWWP3B, NOS2, MUC1, F5, HKDC1, CXCL10, BTN3A1, FSCN1, ZNF699, DRP2, MAK16, MMP2, RASL11A, SPMIP1, IZUMO1, PCED1B, RARRES2, TNNT2, LCA5, SH2D3A, PPP1R15A, SLC14A1, LGALS12, CLEC19A, ZFP36L1, MMD, KLF7, SLC44A3, UPK3BL1, STK40, LRP1, PNPLA6, CFAP263, SAT1, SLC7A5, SLCO2A1, SERPINI1, COL5A3, ACSM1, RNF144B, MSMO1, STARD9, GXYLT2, ADAMTSL2, EPHA10, CTTNBP2, GLIPR2, ARHGAP33, GDF15, CERCAM, ISLR2, TRIM63, CABP4, ZNF467, TAC3, SLC9A4, HABP2, CCN2, MATN1, PLAAT2, DNAH2, STMN3, MBNL2, EIF1, PDZK1, JAG2, SCNN1A, TSC22D3, IFRD1, ZNF470, IQSEC3, TXNIP, POLN, ATP8B2, GNAZ, TMEM255B, SCX, LGALS2, GAL3ST4, ZNF846, CPAMD8, ID1, PKP1, ZNF257, EGR2, RETREG1, TSPAN1, XKR9, PYCARD, MYO1A, IGF2, KIF26A, SAV1, NRCAM, OR2M4, SCART1, GRAMD1B, ZSCAN12, IFI35, ATP2A3, PSG11, AMOT, GREP1, H2AC16, VTCN1, TMEM229B, GNMT, SRMS, SLC34A3, USP53, ARHGEF2, PHEX, APOD, SMAD7, GLB1L2, BPIFB1, NUDT4B, CCNI2, RHOBTB2, ARRDC3, CUBN, KDM7A, CTSO, JUNB, NRBP2, ANG, INTS12, APOL6, DISC1, MB, TRIM25, DRC12, GRK5, RASGRP4, IL15RA, F10, THEM6, ZNF460, RIOK3, SH2B2, NREP, CXCL14, MTARC2, C5, CHI3L2, MAP1LC3B2, KLF10, HCN3, NPIPB15, ANO9

Column: 41540_2025_586_MOESM2_ESM.xlsx-TAKi-geneSymbol
Genes (1439): GRIN2C, NPC1L1, TFF3, CABP4, DIO1, ZSCAN12, OLFML3, KDM7A, C1QTNF1, NNMT, ABCB1, ESR1, HSPA13, TM7SF2, ARRDC3, GXYLT2, CPAMD8, ZFR, APOD, GPR137C, H2AC11, MAPK12, ABCA10, CLSTN3, POLR3D, CEND1, ASB1, LAG3, USP53, ID1, MNMIP1, LIPG, MYOM1, TNFAIP8, ADCY4, TGFBI, HRC, TRIM45, KATNB1, USP27X, SOWAHC, SLC26A6, DUOXA1, MOV10L1, CA13, DKK1, CARD16, APBB1IP, ATP6V1B1, SH3TC2, AGPAT4, LRG1, C10orf95, IGDCC4, DACT1, ACTR3C, TBC1D4, KRT80, ZG16, DES, SAT1, ARHGAP29, LCA5, SORBS2, ERICH2, SPRED1, HPN, DUOX2, DIPK2A, SLC5A12, DDX25, RASL11A, TCAF2, SDK1, KCNK12, PYROXD1, CNFN, PAQR6, EFEMP2, ST3GAL4, GAL3ST2, CEACAM1, INSRR, TJP3, RRP12, CSMD2, TRIM67, HSD3B1, RBMS2, IGFBPL1, NTM, RFLNA, ZNF471, NRL, NRXN3, GDF7, KRT13, SLC9A4, IL17RE, H2AC17, TSC22D2, DENND2A, ZNF582, NAIP, TP73, PLAAT5, TCF23, MYH13, MYRFL, GARNL3, MOGAT2, ZACN, SPMIP1, DENND6B, CCNI2, ICAM4, PLB1, MMP20, SELENBP1, DMRTA1, SCML4, DLG2, NIM1K, MASP2, FAM107A, CIB4, LAMA1, HNRNPA1L2, RAP1GAP2, POMT1, CXCL9, ZNF711, BEST1, CFB, SSC4D, SLC1A3, PKIB, HERC5, CRIP1, TRAPPC6A, DRC2, PRDM1, CDH15, ZNF577, SHC2, IDO1, TNNT2, CPA2, SPN, ACAT2, P2RY2, ADM2, TBX5, TAC3, IRF8, C1QTNF12, STPG3, SLC31A2, ERRFI1, RIMKLB, COL5A3, RIMS3, SMCHD1, LIPC, C5AR2, CLDN11, ZXDB, NKD1, CAPS, KCNK7, PGGHG, CSRNP1, NFASC, CLDN19, SPRR2F, FRMD5, ADAM21, RASSF4, TIAM1, LYPD2, PSG2, CASR, LRP1, RNF39, CARMIL2, ITLN1, NEDD9, UPP1, CX3CL1, AKNA, PLK3, SYNGR1, NLRP12, CTSH, LMF1, LDLR, ZFP36L1, ADAMTS7, CLDN1, ATP10D, DSEL, C14orf132, FAT3, EYS, PIWIL3, CFAP61, C9orf50, MMD, PALM3, FRZB, NUDT4, HTRA3, CASTOR1, EPOR, RAB26, CPNE4, ALOX15, ELFN2, CYP26B1, ADRB1, EDN1, LATS1, MAPK8IP2, PIK3C2G, AQP3, NRP2, RIOK3, IL16, PLXNA4, AKAP12, MFAP2, FAM184B, MSMB, SCX, ARHGAP27, USP44, ETV5, APOC3, TMEM163, CARS1, CLDN2, NHSL1, HK2, ADPRM, ADGRG6, PLA2G2A, CLN8, ANO8, ECM2, ALOXE3, KRT75, CRELD2, EGFR, SMAD9, PNPLA7, MYBPC3, FRMPD2, TREH, TMEM255B, NYAP2, USH1C, NOX1, C6orf141, ANKRD18A, GAS7, CLEC19A, SYNE4, ACHE, LRGUK, KCNQ1, RAB40A, FOXA1, JMY, LTBP2, HSD17B14, LYPD1, CCDC80, CLCN3, TAPBP, CEL, SEMA6C, KDM6B, H1-0, APOH, NECTIN3, GNMT, BTN3A2, NEK1, EHBP1L1, KDELR3, CAPN9, HMGCS1, PRODH, JAG2, ZC3HAV1, TUBA3D, GOT1, RHOBTB1, ARNT2, IL11RA, PHLDB2, IDUA, C16orf46, DDIT3, THEM6, SLC2A1, HOXB7, CCN2, MED31, GDF15, NBPF20, MYEF2, PIGZ, PREX2, EYA4, ALPP, KCNG1, TTC13, HCN3, MARCO, NBPF19, PPFIA4, SPTLC3, HSPA1B, ZNF80, UBAP1L, GDF3, NFE2L2, LRATD2, SFTA2, SOX2, KIF25, PCYT1B, PLA2G3, XPNPEP2, SPRR2A, CXCR2, TMEM268, NBPF10, SLC7A11, EFNA5, ABCA13, SPDYE5, SLC26A9, PAPSS2, APOL6, MCTP1, RNF152, SSTR5, TXK, IQSEC3, SLC10A5, IDS, SSTR1, GOLGA8B, KATNA1, CSPG4, COL27A1, CEBPB, KLF2, LCN12, ASAP3, CALML6, RGN, ZNF707, CCL5, CTH, CAV1, GSG1, TMEM37, GNG13, NUCB2, RNASE1, SPTB, SHBG, LCN15, PAGE4, NETO2, FOLR3, OTOG, IFNAR2, OASL, APOL3, OR3A2, TNNI2, LAT2, CCNE2, TCEAL9, UPB1, ACKR2, QRICH2, CCL26, KCNV1, DISC1, PVR, GPSM1, HABP2, AFP, ADAMTSL2, YIPF7, PRR15L, MYL3, CUBN, WNK3, ARVCF, PHEX, SPMIP11, DPYSL3, PNPLA1, TTN, GSK3B, SLC17A7, SARS1, TNFSF10, KLRD1, SLC25A12, CPA4, TPK1, DQX1, SLC7A8, FANCB, MARCHF10, PAPLN, SPATA17, EBF4, IHH, C1R, LGALS3BP, CLRN3, GP1BA, COL18A1, SLC19A3, PLP1, MT-ND5, TMPRSS2, GAA, BPHL, IFFO2, NTRK3, GSTA4, LENG1, ATG16L2, D2HGDH, LYL1, SEMA3C, ATP13A5, ECT2L, UAP1L1, ASAP1, MEF2D, TNFRSF21, SPSB1, FLNC, RGS16, FSCN2, MTNR1A, CCN5, CACFD1, MGAT4C, KLHL22, MAP1LC3B, MX2, ZBED2, PUS10, HOPX, HRH1, DAAM2, GRIP2, SMIM22, TSSK6, ARHGAP4, INTS12, TMEM229B, KRT15, TMEM50B, GPRIN2, LONRF3, SLC1A4, ELMOD2, SLC38A2, SMOX, TAS2R1, TSPO2, FRY, ZDHHC11, CYFIP2, ANKRD36C, AFDN, DUSP6, CCK, KCNJ13, LMNTD2, TRIM15, SEPSECS, VWF, CTU2, PLAAT4, ZFAND2A, GDA, BIRC7, PYGL, HNF1A, SQLE, GCNT4, KLF13, SRGAP2B, BTN3A3, TRIM40, ACAD11, POU2F3, KCNC3, AMELX, FUT1, TNS4, NTN5, MLXIPL, ANKRD1, PALM2AKAP2, COL13A1, CXCL8, CAPN5, NCKAP5, RBP5, C8orf34, FA2H, AMACR, PIK3R2, MYEOV, NRBP2, MRTFA, DCST2, PARP10, CP, SPRN, RASGRP1, MB, HOXB9, GRPEL2, MYO1A, SPP1, TAGLN, ACADVL, SLC14A2, ZNF763, JCHAIN, SMTNL1, SH2B2, SESN2, DNAH14, CRYAB, SPRR2D, TIMM44, H3C14, ATXN1, CEACAM5, NANOS1, PAK3, SH3BGRL, SORCS2, H3C12, TES, SRGAP3, MYL11, MAK16, JAKMIP2, DNAH2, PCDHB12, ALDH3A1, ACSM3, IFIH1, TTC6, KRT17, NEB, PNPLA6, ENPP7, MUC1, B2M, MMP2, C5, RIMBP3B, NOXO1, ERVW-1, S100A2, GLIPR1, ASB4, SLC44A3, CYP4B1, RHBDD1, MUC20, RGS6, ARHGEF19, NHERF4, RYR2, PKP1, ROM1, PMAIP1, EMP3, CALHM5, FOXL2NB, EPHA2, NPIPB8, IFRD1, ANG, MYOCD, PRG4, GLP2R, MATN1, INTS6, EXPH5, PER1, PGS1, DUSP8, IDH2, SLC67A1, TMEM156, CYP4F8, DMGDH, APOE, SHMT2, KLF6, AOC1, PTGER1, IFI44, GPR119, LYZ, MYH4, HERC6, GOLGA8N, PSG9, TSPAN1, ISLR2, GPR135, OR52E4, GNGT1, FGF21, SERPIND1, MVP, SLC7A1, TMC4, TIPARP, ZNF257, ABCA2, STING1, EFNA4, ZFP36, CRYGS, SNN, MAGED2, SYCP2, SEMA3F, CLIP3, PTN, HIC1, DHRS3, ALDH1A1, VSNL1, SEC31B, CLIP4, SLCO2B1, PKDCC, SNED1, STEAP1, H2AC16, KCNN1, F5, STMN3, PTGES, CEBPG, BANF2, PRSS35, SLC14A1, EGR2, MDFI, PYCARD, CDC42EP1, PSG1, SBSPON, ZNF467, SLC26A8, ITLN2, SYNE1, FKBP7, PSG6, GREB1, SHANK2, OR51B5, PLEKHB1, EDAR, BHLHE40, C1QL1, EZR, FGB, JUNB, CD300LF, FAM241A, IKBIP, FOXO3, RASGRP3, SYTL3, CDH11, PCED1B, RSPH1, HAL, UBASH3B, ALPG, P2RY6, VWA5A, BORCS8-MEF2B, FCER1G, ZCCHC24, SHH, PHF20L1, ALKBH8, ELOVL7, CALCOCO2, EDNRB, FPR3, INHBE, KLHL5, ST3GAL6, OAS2, SCNN1A, TLR6, SYCE1, CXCL11, CCL15, OR2T12, FLOT1, CMKLR2, ERG28, KLF7, BST1, GJC1, YARS1, LGALS2, ANGPTL7, KIF12, RRBP1, PLEKHS1, ODAM, FOSB, BCAS1, RHPN1, NBEAL2, APOA1, MICALL2, RARRES2, SHISAL2A, DOK7, MALL, NOSTRIN, IL15RA, MVD, FMOD, SMTNL2, RABEPK, ATG9B, PHLDA1, ENTREP3, ZNF48, CLDN16, CACNG6, DEGS2, SEMA4G, SNAI1, UCP3, MPP1, ZC3H6, F10, CA3, PAWR, PLCB2, TAPBPL, ABHD16A, ESPN, IER2, SULT1A1, TBX15, JPT1, STRC, ELL2, ZDHHC14, AGBL2, SHANK1, ZC3H12B, LIPA, PPP1R15A, VGLL1, RAMP1, PLAAT2, GADD45A, STAMBPL1, H3C10, BST2, NFIL3, UNC5CL, ABCC6, APELA, MAP1LC3B2, DRC12, BCAM, DNAJC28, LRRC4B, SLC12A3, SLC16A8, ISX, PDYN, EFR3B, GPSM3, ABR, XKR9, PRSS1, SH2B3, IQCM, GSTM2, HOXB8, ZNF862, PRR36, LRRC26, ID3, GSDMB, CCDC141, ATP1B1, RAET1L, MYL5, MEF2B, PRKG2, PSG4, MARS1, ZNF511-PRAP1, ENOX1, ARHGEF17, HGFAC, FCGRT, FGFR3, TENT5C, CASQ1, PTDSS2, BTN3A1, RAPGEF4, ACAP3, SH2D3A, CNTN5, LRRN4, MRGPRX1, RGL4, VEGFA, PSG8, GNG7, FSBP, IER3, FAM229A, PRR19, FOS, PIWIL1, COL24A1, CNGA1, IFI6, PPP1R14D, APBB1, ZNF846, GPT, ETV4, GNAZ, PROM2, SCARF2, ACSS2, XBP1, NAALAD2, MEGF8, RYR3, GPR83, CCDC146, VWA7, CTTNBP2, PDXP, ZDHHC1, KANK3, S100A10, MICAL2, MBNL2, CANX, ARL14, HIVEP2, ARHGAP33, ATF3, SPANXN3, PDE6A, ZNF671, DPEP1, FUT9, KLK8, NHLH1, NEURL3, GPR161, COLEC10, GPAT3, STARD9, PRPH, AKAP4, ETV1, CETP, SPINK5, TUBA1A, BTNL3, SLC25A40, GSDME, SLCO2A1, PMEL, SRMS, GLB1L2, DDIT4, SLC34A3, PIM1, SDCCAG8, HKDC1, RP9, MID1, EVL, NIPSNAP1, ATP2A3, IL1RN, UBA7, FOSL1, ZRSR2, S100A9, SLC27A3, GLI1, ALDH1A2, OGDHL, EMP1, ZBTB7C, TNNC1, GLIPR2, LRP2, ZNF699, MEGF6, PIBF1, HCAR3, SPRY4, MGST3, APBA2, CYP4X1, TINAGL1, FAM167A, PROM1, CFAP263, CD84, ENGASE, SNX14, CLIC5, BCAT1, GREP1, MYH15, ALDH3B1, PRAP1, RETREG1, FABP5, ZNF738, SCUBE2, PSG7, GIPR, P4HA3, GAL3ST4, TSC22D3, VTCN1, ANO7, MANF, DNMT3L, PER2, HACD4, AMOT, LURAP1L, MAP2, MAN1C1, SERPINA3, LAMB2, ADGRB1, H1-4, UPK2, HS1BP3, SLCO1B3, TLR4, CXCL1, GGT6, ITGA2, NLGN2, RNF144B, BMPR2, GET1-SH3BGR, TMEM178A, SPINK4, BCO1, C1QTNF6, BICD1, RCAN1, FSCN1, TMEM97, PDE3A, KIF26A, JUN, MTARC2, EGFLAM, HSD11B1, MON1A, IFI27L2, MYC, CFAP44, CSTA, MGAT3, CCNB3, SERPINE1, SACK1E, ABRACL, DMXL2, UST, CCN1, H2BC11, SRGAP2C, NUDT4B, ARHGEF2, MOGAT3, CEACAM18, FAM24B, UPK3BL1, IGLON5, UPK3B, HBEGF, GTF3C3, HCST, SKAP1, CERCAM, IFIT1, LRRC3, CLTB, FOXP2, SLC7A5, UBALD2, CHAD, ETS1, KRT16, STK40, ATP13A4, FABP7, TUBAL3, BPIFB1, ZNF460, PRRT2, PWWP3B, POLN, PRR9, RPP21, RASD1, TCP11L2, CNTNAP3B, HLA-DMA, BMP8B, MMP1, GARIN1A, ANGPT2, DUSP1, NHS, MYO9B, PDZD2, APLP1, CD83, LSS, FLOT2, CCDC180, DNAH17, SPX, PDGFRL, BTNL8, MBOAT4, C1QTNF3, DRP2, DDX21, ATF7IP2, PSG3, EIF1, RASL11B, TBC1D9, KLF9, MICA, PCK2, SARDH, PRSS23, NEU4, PDZK1, PTPRH, CCDC174, PPM1H, PSMB8, CD55, RASA4B, HMCN2, TRIB3, MTHFD1L, APOL1, PRKCE, SHB, LNX1, HEG1, AQP7, GGTLC3, ANO9, MTSS1, TRIM25, AMT, PHYH, KCND3, HS3ST5, CASP1, FBN1, TULP2, LAMA5, NWD2, DMBT1, DLX2, SERPINB2, NTMT2, HCAR2, SHFL, CYP2W1, CTTNBP2NL, PDZK1IP1, PAG1, CHAC1, PLA2R1, RNF41, ZNHIT6, SULT1C4, RPS6KA5, TRIM71, KCNK5, ZBTB21, LOXL1, MATN2, MAP1B, PSMB9, WFDC8, SH2D2A, RIOK1, CARNS1, CRIPTO, KLF4, TAF1A, RHOB, PGF, DISP2, CEP170, CHI3L2, BTN1A1, ZNF470, APCDD1L, SMPX, LHPP, NOS2, KLHDC7A, EHF, TUBE1, C3, TNFRSF12A, LETM2, JAML, TAP1, ADAMTS9, SULT1A2, PCDH1, KIFC2, ATP8B2, GRK5, DNAH1, EIF4EBP1, SLC2A9, KRTAP2-3, GRAMD1B, TP53I11, TRIM63, ALPI, GRIN1, PEX5L, CXCL10, SKIL, IGF1, OLFML1, DNAAF1, ALPK2, HSPA9, KCTD14, TXNIP, EPHA10, CTSO, COX6B2, B3GALT4, IGF2, CYTIP, ALDOC, LIME1, FOLR1, ATAD3C, KCNJ15, RNF175, SMAD7, ZBP1, HAX1, DCDC2B, ZNF697, UNC5B, NOCT, MYH8, KCNIP4, DHX58, CLCA2, GTPBP2, TMEM82, PRSS2, S100P, FN1, PSAT1, APOBEC2, LARS1, CD47, GGT1, LGALS12, SMIM24, TSPOAP1, CFI, ADCY6, TSPAN2, IZUMO1, ITGA5, CXCL14, AHR, NREP, PDIA4, FSIP1, STC2, TMEM200A, KLF10, MAP4K1, ACSM1, C1GALT1C1, MSMO1, RIPOR2, FAM151A, PI3, LTC4S, NMUR2, ARC, DACT2, AK8, PKD1L1, GJB4, CST4, OR2M4, HSPA8, FHL3, VXN, IFI35, RNF223, SCART1, RAET1E, EGR1, GPRC5A, FLG2, CLU, FGFBP1, EPHB2, SLAMF7, IFNE, CMPK2, FGF5, CCDC50, FGF23, IL20RB, CREB5, RBP2, RHOBTB2, ZNF608, SOWAHD, APOC1, FAM3B, SAV1, ACP3, NRCAM, LPCAT1, GARS1, NXF3, LY6G6C, MAOA, DCP1A, GJB1, KIF21B, KLF3, SUSD2, SERPINB8, SERPINI1, CPLANE2, VSTM4, CGB7, TBC1D3B, ARHGAP24, FPR1, XPOT, TAMALIN, AARS1, G3BP2, PROSER2, TNFRSF9, MAFF, NR2F1, EPRS1, AKR1C3, FXYD3, KRT81, LIN52, GSTA1, GNRH1, FGF1, STK31, CYP2E1, SULT1A4, TNFSF14, IL18, POU5F2, RASIP1, GDPD3, TMT1A, ACVR1C, MYH7B, ODAD4, S100A4, MYH1, RASGRP4, ASB12, SOX21, CEBPD, CBX4, CALML4, DEPTOR, CPEB1, FZD4, ASNS, PSG5, SULT2A1, ARRDC4, ATP8A2, OR10K1, POLR3G, SLC6A15, SHC3, VSIG2, ACTN2, CAB39L, SACK1A, REG1A, CDA, MUCL3, LOXL2, MTHFD2, RCN3, GLDC, MXD1, C1orf216, FAM9B, CDHR5, ATF5, CDK3, ABCG2, GNB4, LDHD, ITPRIP, ADAMTS6, NR1D1, CYP4F12, KBTBD3, LRAT, MDK, NPIPB15, OLFM2, PDLIM5, GPHA2, SIPA1L2, NR5A1, CDKN2B, VRTN, SLC25A29, AIF1, GPAT2, CPEB4, KRT14, GADD45B, USP54, SYNGAP1, TEX101, SEMA5A, IFITM2, IFI27, DPPA4, EGR3, DLL1, UBR2, LGI4, PSG11, C2orf92, MXD4, NKAIN4, SELENOP, SLFN5, FAT2, SERTAD1, TRPM6, TRPV1, GAS6, TRPM4, IL23A, PSPH, LRFN1, NDST4, ADAMTS13, WARS1, SLC7A9, CAP2, APOA2, NPC2, P2RX2, FRAS1, LMTK1, XAF1, PRKCG, ZSCAN31, MRLN, NPY4R, KLHL3, KRT6A, GFPT2, DUOXA2, CDKN1C
